Source: Rummagene, which extracts columns of genes from supplementary tables. Genes are given as human symbols even where the study used another organism, and not in the table's order.

Genes (7): CYP2E1, GAPDH, GLUL, MAPK8, PECAM1, PTPRC, SHH
Column: 41420_2026_3326_MOESM1_ESM.docx-1-Antigens

Paper: PMC13793276
